Gene lists read by software from the paper's tables and supplementary files (Rummagene). Names were converted to human gene symbols, whatever the organism studied; row order is not kept.

Genes (1090): AAK1, ABHD17A, ABHD5, ABI3, ABL2, ABTB1, ACAP1, ACAP2, ACLY, ACRBP, ACSL1, ACSL4, ACTG1, ACTN1, ACTR2, ACTR3, ADA2, ADAM10, ADAM17, ADAM8, ADAR, ADD3, ADGRE2, ADGRE5, AGFG1, AGO4, AGTPBP1, AGTRAP, AHNAK, AHR, AIF1, ALDH1A1, ALDH2, ALOX5AP, ANGEL2, ANKRD12, ANPEP, ANXA1, ANXA2, ANXA5, ANXA6, AOAH, AP1S2, AP2S1, AP5B1, APAF1, APLP2, APOBEC3A, APOL3, APOL6, APRT, AQP9, ARGLU1, ARHGAP24, ARHGDIB, ARHGEF18, ARL4A, ARL4C, ARMH1, ARPC1B, ARPC5, ARRDC4, ATF4, ATF5, ATG3, ATM, ATP1A1, ATP1B3, ATP2B1, ATP5MJ, ATP5PB, ATP6V0E1, ATP6V1A, ATP9B, ATXN7, AZI2, B2M, BACC1, BACH1, BANF1, BASP1, BATF3, BCAP31, BCL11B, BCL2, BCL2A1, BCL6, BCLAF1, BID, BIN2, BIRC3, BLVRA, BLVRB, BNIP2, BNIP3L, BSDC1, BST1, BST2, BTF3, BTG1, BTG2, BTN3A2, BTN3A3, BZW1, C12orf57, C15orf40, C19orf38, C1QBP, C1orf162, C1orf56, C3AR1, C5AR1, C9orf72, CACYBP, CALHM6, CALM2, CALM3, CALR, CAMK1, CAMK1D, CAMK2D, CANX, CARD16, CARS2, CAST, CAT, CAVIN2, CCDC12, CCDC66, CCL5, CCM2, CCNL1, CCPG1, CCR1, CCR2, CCR7, CD14, CD163, CD2, CD247, CD2AP, CD300A, CD300E, CD302, CD36, CD3D, CD3E, CD3G, CD4, CD44, CD47, CD52, CD55, CD63, CD7, CD74, CD83, CD86, CD93, CD99, CDA, CDC14A, CDC42EP3, CDKN1A, CDKN2D, CDYL, CEBPB, CEBPD, CEMIP2, CEP350, CEPT1, CERS6, CES1, CFD, CFP, CHCHD10, CHD2, CHKB, CHMP5, CHMP7, CHP1, CIAO2B, CIB1, CIITA, CKAP4, CKLF, CLEC10A, CLEC12A, CLEC2B, CLEC2D, CLEC4D, CLEC4E, CLK1, CLMN, CLU, CMPK1, CMPK2, CMTM3, CNOT4, CNPY3, CNTRL, COPE, CORO1A, CORO1B, CORO1C, COTL1, COX5B, COX6B1, COX7B, CPD, CPEB4, CPVL, CR1, CREB5, CREBL2, CREG1, CRIP1, CRISPLD2, CSF1R, CSF3R, CSGALNACT2, CSK, CST3, CST7, CSTA, CSTB, CTSA, CTSB, CTSD, CTSS, CTSW, CTSZ, CUL1, CUL4A, CUX1, CX3CR1, CXCL16, CXCL8, CXCR4, CYBA, CYBB, CYCS, CYFIP1, CYFIP2, CYLD, CYP1B1, CYP27A1, CYP51A1, CYRIA, CYTH4, DAZAP2, DBNL, DCXR, DDIT4, DDX17, DDX21, DDX24, DDX3X, DDX60, DDX60L, DECR1, DEGS1, DEK, DENND2D, DENND3, DGCR2, DGKA, DHRS7, DICER1, DMXL2, DNPH1, DOCK10, DOK2, DPYSL2, DRAP1, DTX3L, DUSP1, DUSP2, DUSP6, DYNLL1, DYNLT1, ECH1, EDEM3, EEF1B2, EEF1G, EEF2, EFHD2, EGR1, EID1, EIF2AK2, EIF3F, EIF3H, EIF4E2, EIF4E3, EIF4EBP1, EIF4G2, EIF5A, ELK3, ELOB, ELP2, EMB, EML4, EMP3, ENO1, EPB41L3, EPC1, EPSTI1, ERAP2, ETS1, EVI2A, EVI2B, EVI5, EVL, EZR, F11R, F13A1, F5, FABP5, FAM13A, FAM162A, FAM174C, FAM50A, FAR1, FBXL5, FBXW11, FCER1G, FCGR1A, FCGR2A, FCGR3A, FCMR, FCN1, FES, FGD2, FGL2, FLOT2, FNDC3B, FNIP2, FOLR3, FOS, FOSB, FOSL2, FOXO3, FOXP1, FPR1, FTH1, FTL, FUNDC2, FUOM, FUS, FYB1, FYTTD1, G0S2, G3BP2, GABARAP, GABARAPL1, GADD45GIP1, GAPDH, GAPT, GAS7, GASK1B, GBP1, GBP2, GBP4, GBP5, GCA, GCH1, GIMAP1, GIMAP2, GIMAP4, GIMAP7, GIMAP8, GIT2, GLIPR1, GLRX, GLT1D1, GLUL, GM2A, GNAS, GNB4, GNG11, GNLY, GNS, GOPC, GP1BB, GPBAR1, GPCPD1, GPR183, GRAP2, GRN, GSDMD, GSN, GSTP1, GTF2I, GTF3C6, GYPC, GZMA, GZMB, GZMM, H1-10, H2AC6, H2AZ2, H3-3B, HACD4, HEBP2, HELZ, HELZ2, HERC5, HERC6, HERPUD2, HIF1A, HIGD2A, HIPK2, HIPK3, HLA-A, HLA-DMA, HLA-DMB, HLA-DOA, HLA-DPA1, HLA-DPB1, HLA-DQA1, HLA-DQA2, HLA-DQB1, HLA-DRA, HLA-DRB1, HLA-DRB5, HMGB2, HMGN1, HMOX1, HNMT, HNRNPAB, HNRNPH1, HOOK3, HPCAL1, HSBP1, HSD17B10, HSH2D, HSP90AA1, HSP90AB1, HSP90B1, HSPA1A, HSPA5, HSPA8, HSPB1, HSPD1, HSPE1, HSPH1, ICAM2, ICAM3, ID2, IDH2, IER2, IER5, IER5L, IFI16, IFI30, IFI35, IFI44, IFI44L, IFI6, IFIH1, IFIT1, IFIT2, IFIT3, IFIT5, IFITM2, IFITM3, IFNGR2, IFRD1, IGF2R, IGFLR1, IGSF6, IKZF3, IL17RA, IL1B, IL1RN, IL2RG, IL32, IL6ST, IL7R, IMPDH1, IQGAP1, IQGAP2, IRAK3, IRF1, IRF2, IRF7, IRF9, IRS2, ISG15, ISG20, ITGA4, ITGAM, ITGB2, ITK, ITM2B, ITPA, IVNS1ABP, JAK2, JAML, JUN, JUNB, JUND, KAT6B, KCNE3, KCTD12, KIAA0319L, KIF13A, KIF2A, KLF10, KLF2, KLF4, KLF6, KLRB1, KLRD1, KLRK1, LAIR1, LAMP2, LAP3, LARP4B, LARP7, LAT, LBR, LCK, LCP1, LDHA, LDHB, LEF1, LGALS1, LGALS2, LGALS3, LGALS9, LILRB1, LILRB3, LILRB4, LIMD2, LIME1, LIMS1, LIPA, LMNA, LMNB1, LMO2, LPGAT1, LPP, LRPAP1, LRRFIP1, LRRK2, LSM4, LST1, LTA4H, LTB, LTB4R, LY6E, LYN, LYST, LYZ, MAFB, MAGOH, MAP2K2, MAP3K2, MAP3K20, MAP3K7CL, MAP3K8, MAP4K2, MAP4K4, MAPK1, MAPK14, MAPKAPK3, MARCHF1, MARCHF2, MARCKS, MARCKSL1, MARCO, MAX, MBD4, MBP, MCEMP1, MCL1, MCUR1, MED13, MEGF9, METTL9, MGAT4A, MGST1, MIB1, MICOS13, MICU1, MIDN, MIF, MLLT6, MNDA, MNT, MOB1A, MORC3, MOSPD2, MPEG1, MPP7, MRPL52, MRPS18C, MRPS33, MS4A6A, MS4A7, MSI2, MSRB1, MT2A, MTARC1, MTDH, MTERF4, MTHFD2, MTMR11, MTPN, MTSS1, MTURN, MX1, MX2, MXD1, MYL12A, MYL9, MYO1F, MYOF, NAAA, NAGA, NAGK, NAIP, NAMPT, NAP1L1, NAP1L4, NAPA, NCF1, NCF2, NCOA1, NCOA4, NCOR2, NDUFA12, NDUFB8, NDUFB9, NDUFS3, NECAP1, NENF, NEXN, NFATC2IP, NFE2, NFIL3, NFKBIA, NFKBIZ, NHSL2, NICOL1, NKG7, NKTR, NLRP12, NME1, NME2, NMI, NPC2, NPM1, NR4A2, NRGN, NSA2, NT5C, NT5C3A, NUCKS1, NUP214, OAS1, OAS2, OAS3, OASL, OAZ2, ODC1, OFD1, OGFRL1, OGT, OSBPL8, OSCAR, OST4, OTUD1, P2RY8, PABPC4, PADI4, PAG1, PARL, PARP12, PARP14, PARP8, PARP9, PBX2, PCBP1, PCNX1, PCSK7, PDE3B, PDE4B, PDE7A, PDIA3, PDIA6, PDK4, PDLIM1, PDXK, PEA15, PECAM1, PER1, PF4, PF4V1, PFN1, PGAM1, PGD, PGGHG, PGRMC1, PHACTR1, PHF11, PHIP, PHPT1, PID1, PIK3AP1, PIK3IP1, PIM1, PIM3, PIP4P2, PKM, PLAAT4, PLAC8, PLAUR, PLBD1, PLCB1, PLD3, PLD4, PLEK, PLEKHA1, PLEKHO1, PLEKHO2, PLIN2, PLK3, PLP2, PLSCR1, PLXDC2, PLXNC1, PMAIP1, PML, PMVK, PNISR, PNPLA2, PNPT1, POLR2C, POLR2J3, POMP, POU2F2, PPA1, PPBP, PPIA, PPIB, PPIF, PPM1K, PPP1R14B, PPP1R15A, PPP1R15B, PPP1R2, PPP1R35, PPP1R9B, PPP2R5C, PPP3R1, PQBP1, PRAM1, PRELID1, PRF1, PRKAR2B, PRMT1, PRMT2IP, PRRC2B, PSAP, PSMB10, PSMB8, PSMB9, PSME1, PSME2, PTGIR, PTGS1, PTGS2, PTK2B, PTP4A2, PTPRE, PXN, PYGL, PYURF, QKI, QPCT, RAB10, RAB11FIP1, RAB14, RAB27A, RAB31, RAB32, RAB37, RAB3D, RAB5IF, RAB8A, RABGAP1L, RACK1, RAN, RAP1A, RAP2B, RAPGEF6, RASGEF1B, RASGRP1, RASSF2, RASSF5, RBM47, RBM5, RBP7, RBX1, RC3H1, RCAN3, RCSD1, REL, RETN, RFLNB, RGS10, RGS18, RGS19, RGS2, RHOA, RHOB, RHOC, RHOH, RIC1, RIGI, RNASE2, RNASE6, RNASEH2B, RNASET2, RNF11, RNF144B, RNF149, RNF213, RNF24, RNH1, RORA, RPLP0, RPSA, RRAS, RSAD2, RTCB, RTN3, RUFY1, RUNX3, S100A10, S100A11, S100A12, S100A4, S100A6, S100A8, S100A9, SAMD4A, SAMD9, SAMD9L, SAMHD1, SAMSN1, SAP30, SASH1, SAT1, SATB1, SCARB2, SCIMP, SCLT1, SCO2, SCPEP1, SDCBP, SDF2L1, SEC62, SECTM1, SELL, SEM1, SEMA4D, SEPTIN6, SEPTIN9, SERINC5, SERPINA1, SERPINB1, SERPINB8, SERPINB9, SERTAD2, SETX, SF1, SFT2D2, SGK1, SGMS2, SH2B3, SH3BGRL, SHFL, SHISA5, SHOC2, SIGLEC1, SIGLEC10, SIRAL2, SIRT7, SKAP2, SLC11A1, SLC24A4, SLC25A37, SLC25A39, SLC25A5, SLC25A6, SLC2A3, SLC31A2, SLC35E3, SLC38A1, SLC39A10, SLC40A1, SLC44A2, SLC6A6, SLC71A1, SLC8A1, SLFN5, SMAP2, SMC1A, SMCHD1, SNAP23, SNCA, SNRNP70, SNRPB, SNX10, SOCS3, SOD2, SORL1, SP100, SP110, SP3, SPARC, SPECC1, SPN, SPOCK2, SPTAN1, SPTBN1, SPTLC2, SPTSSA, SQSTM1, SRC, SRGAP2, SRGN, SRPRA, SSB, SSBP4, SSH1, ST3GAL5, STARD7, STAT1, STAT2, STEAP4, STK10, STK17A, STK17B, STX7, STXBP2, SULT1A1, SUN2, SYNE1, SYNE2, SYNGR2, TAGLN2, TALDO1, TAP1, TBC1D1, TBC1D10C, TCERG1, TCF4, TCF7, TCF7L2, TENT5A, TES, TFEC, TGFB1, TGFBI, THAP12, THBS1, THEMIS2, TIMM13, TIMP1, TIMP2, TIPRL, TKT, TLE5, TLN1, TLR2, TLR8, TM9SF2, TMC8, TMED2, TMEM106A, TMEM123, TMEM154, TMEM170B, TMEM176A, TMEM176B, TMEM205, TMEM243, TMEM245, TMEM259, TMEM59, TMEM63A, TMEM71, TMEM91, TMPO, TMX1, TNFAIP3, TNFAIP8, TNFRSF1B, TNFSF10, TNFSF13B, TOB1, TPI1, TPM3, TPPP3, TRABD2A, TRAF3IP3, TRAM1, TRAPPC5, TREM1, TREML1, TRIB1, TRIM14, TRIM22, TRIM25, TRIM5, TRIM56, TSC22D1, TSC22D3, TSG101, TSPO, TSTD1, TTC3, TUBA1A, TUBA1B, TUBA4A, TUBB1, TXN, TXNIP, TYMP, UBALD2, UBB, UBE2D1, UBE2J1, UBE2L6, UCP2, UFC1, UNC93B1, UPP1, USF3, USP15, USP48, UTRN, VAMP2, VAMP5, VAMP8, VCAN, VCL, VCPIP1, VEGFA, VIM, VMP1, VNN2, VSTM1, WAPL, WARS1, WASHC2C, WDFY2, WDR26, WDR59, XAF1, XPO6, XRCC6, XRN1, XRN2, YBX1, YBX3, YPEL5, YWHAH, YY1, ZAP70, ZBED11, ZBTB16, ZBTB38, ZC3HAV1, ZCCHC2, ZDHHC1, ZEB2, ZFAND5, ZFP36, ZFP36L1, ZMYM6, ZNF185, ZNF703, ZNF706, ZNFX1, ZYX
Column: jci-134-170848-s189.txt--gene

Genes (504): ABCF1, ABCF3, ABHD17A, ABI3, ACP1, ACRBP, ACTB, ACTG1, ACTN1, ADGRG1, ADRM1, AGGF1, AKAP19, AKIRIN1, AKNA, ALKBH2, ALOX5AP, ANAPC11, ANK3, ANKAR, ANKRD11, ANXA6, AP4M1, APAF1, APMAP, APOBEC3G, ARHGDIB, ARID4A, ARL4C, ARPC2, ASCL2, ATF2, ATOX1, ATP5F1E, ATP5MF, ATP5MK, ATP6AP1, ATP6V0E1, ATP6V1F, ATR, ATXN7L3B, AVEN, B4GALT1, BACC1, BCL2L12, BDP1, BEX3, BIN1, BIN2, BSG, BST2, BTG1, BTG2, C12orf57, C12orf75, C6orf89, CALR, CAMLG, CAPNS1, CAPZA2, CARD16, CASP8, CAVIN2, CCDC107, CCDC120, CCDC25, CCL4, CCND3, CCNL1, CCNY, CCS, CCSAP, CD247, CD27, CD320, CD36, CD3D, CD44, CD52, CD53, CD63, CD69, CD7, CD74, CD8B, CD99, CDC14A, CDC26, CDC42SE2, CDK12, CDK13, CDK2AP1, CDK2AP2, CDKN1B, CDKN2AIP, CDKN2C, CEBPB, CEBPD, CFL1, CHD2, CITED2, CLDND1, CLIC1, CLIC3, CLTA, CLU, CNN2, CNOT6L, CNST, COPA, COPS9, CORO1A, COTL1, COX5B, COX6B1, COX6C, COX7B, CPNE2, CRACR2A, CREB3L2, CRELD2, CRIP1, CSNK1A1, CST7, CTSD, CTSW, CX3CR1, CXCR4, DBI, DDIT3, DDT, DDX1, DDX39A, DDX3X, DDX5, DDX6, DEF6, DHRS7, DIPK2A, DNAJB1, DOCK8, DOK2, DPY30, DUSP1, DUSP2, DYNC1LI1, DYNLL1, EBP, EEF2, EFHD2, EHMT2, EIF2AK2, EIF2S3, EIF4A2, ELK3, ELOB, ELOVL5, EML4, ENKUR, EPB41, ERN1, ESF1, ETS1, F11R, F13A1, FAM107B, FASTKD2, FBXO4, FBXW5, FCGR3A, FCRLB, FGFBP2, FGR, FHIP1B, FNBP1, FNBP4, FNIP1, FRMD4B, FRS2, FTH1, FUCA2, FURIN, GBP1, GCC2, GET3, GGA2, GIMAP5, GLIPR2, GLRX, GNG11, GNG5, GNLY, GNPTAB, GP1BB, GPCPD1, GPR171, GPSM3, GRHPR, GRK2, GSTP1, GTF2H3, GTF2H5, GZMB, GZMH, GZMK, GZMM, H2AC6, H3-3A, H3C10, HAUS6, HCST, HIGD1A, HMGN4, HNRNPC, HNRNPU, HOPX, HSBP1, HUWE1, IDH3G, IFI16, IFI27L2, IFITM1, IFITM2, IL7R, ILF2, ILF3, IMPDH2, IPO8, IQCB1, IRF1, ITFG2, ITGB1BP1, ITGB2, ITGB7, ITPA, JAML, JPT1, JUNB, KANSL1, KAT5, KAT8, KHDRBS1, KLF3, KLRB1, KLRC1, KLRD1, KLRF1, KMT2A, L3MBTL3, LAPTM4B, LARS1, LEPROTL1, LGALS1, LIG1, LIN37, LMAN2, LST1, LTB, LTBP4, LUC7L, LY6E, LYN, LYRM4, MAF, MAN1A1, MAP2K2, MAP3K2, MARK3, MBD6, MCRS1, MCUB, METTL4, MFSD1, MGAT1, MGLL, MICOS10, MIDN, MIEN1, MISP3, MLH3, MORF4L2, MPEG1, MPHOSPH8, MRPL27, MRPL36, MRPL41, MRPL51, MRPS12, MS4A6A, MT2A, MTERF1, MYL12A, MYL6, MYL9, MYO6, NAA38, NAP1L1, NAP1L5, NAT10, NBDY, NCOA4, NCOR2, NCR3, NDUFA1, NDUFA12, NDUFA13, NDUFB2, NDUFB4, NDUFB6, NDUFB7, NDUFC2, NEO1, NFKBIA, NFU1, NIN, NIPBL, NKG7, NOP10, NOP2, NPDC1, NPM1, NQO2, NRF1, NRGN, NSD3, NSMF, NSRP1, ODF2L, ORAI1, ORC2, ORMDL2, OSTF1, PABPC1, PAG1, PARK7, PARP8, PBXIP1, PDE3B, PDGFD, PF4, PF4V1, PFN1, PHACTR2, PIK3R1, PIP5K1C, PLAC8, PLEK, PNISR, PNRC1, POLR2F, POLR2J3, POLR2L, POMP, PPBP, PPIH, PPP1CA, PPP1R18, PPP2R3B, PRDM1, PRF1, PRKAR2B, PRSS23, PSEN1, PSIP1, PSMA6, PSMA7, PSMB5, PSMB7, PSMC1, PSMD1, PSMD8, PTP4A2, PTPRE, QTRT2, RAC2, RAD50, RAP1B, RBFA, RC3H2, RCAN3, REV1, RGS18, RHOA, RHOC, RHOG, RIF1, RIPK1, RIT1, RNF181, RORA, RPA1, RSL1D1, RTF2, S100A11, S100A4, S100A6, S100A8, S1PR5, SATB1, SBF1, SCP2, SDF2L1, SEC61B, SELL, SEPTIN9, SERF2, SF1, SF3B4, SH3BGRL3, SH3GLB1, SH3KBP1, SIDT1, SINHCAF, SIPA1L1, SKA2, SKIC3, SLC25A12, SLC38A1, SLC4A10, SLC61A1, SLCO3A1, SMG6, SNAPC3, SNX14, SPARC, SPCS2, SPN, SPON2, SPRYD3, SRRD, SRRM2, SRSF5, SSBP4, STARD3NL, STING1, STK17B, STK24, STMN1, STN1, SWI5, SYNE3, SYVN1, TAF10, TAF3, TAGLN2, TASOR2, TBC1D10C, TBL1XR1, TBX21, TCF7, TCTN3, TENT5C, TGFB1, TGFBR3, THAP4, TIPARP, TLK1, TMA7, TMIGD2, TMSB10, TMSB4X, TOMM20, TPM4, TRA2A, TRADD, TRAF3IP3, TRAT1, TRIM69, TSPOAP1, TTC3, TTC38, TTC39C, TUBB1, TWF2, TXNDC17, TXNDC5, TYROBP, UBE2L3, UGCG, UHRF2, UMAD1, UNC50, UPP1, UQCR11, UQCRQ, USP34, USP48, USP53, UVSSA, VAMP5, VAMP8, VIRMA, ZBTB16, ZBTB6, ZC3HAV1, ZEB2, ZFP36L2, ZMYM6, ZNF134, ZNF428, ZNF506, ZNF652, ZNF683, ZYX
Column: jci-134-170848-s190.txt--gene

Genes (1270): AARSD1, ABHD14B, ABL1, ACAA1, ACAN, ACE2, ACP5, ACP6, ACTA2, ACVRL1, ACY1, ADA, ADA2, ADAM15, ADAM22, ADAM23, ADAM8, ADAMTS13, ADAMTS15, ADAMTS16, ADAMTS8, ADGRB3, ADGRE2, ADGRG1, ADGRG2, ADH4, ADM, AFP, AGER, AGR2, AGRN, AGRP, AGXT, AHCY, AHSP, AIF1, AIFM1, AK1, AKR1B1, AKT1S1, ALCAM, ALDH1A1, ALDH3A1, ALPP, AMBN, AMBP, AMFR, AMIGO2, AMN, AMY2A, AMY2B, ANG, ANGPT1, ANGPT2, ANGPTL1, ANGPTL2, ANGPTL3, ANGPTL4, ANGPTL7, ANKRD54, ANPEP, ANXA10, ANXA11, ANXA3, ANXA4, AOC3, APBB1IP, APEX1, APLP1, APOH, APOM, APP, APRT, AREG, ARG1, ARHGAP1, ARHGAP25, ARHGEF12, ARSA, ARSB, ART3, ASAH2, ASGR1, ATG4A, ATOX1, ATP5IF1, ATP6AP2, ATXN10, AXIN1, AXL, AZU1, B4GALT1, B4GAT1, BACH1, BAG3, BAG6, BAIAP2, BANK1, BAX, BCAM, BCAN, BCL2L11, BCR, BGN, BID, BIN2, BLMH, BLVRB, BMP4, BMP6, BOC, BPIFB1, BRK1, BSG, BST1, BST2, BTC, BTN2A1, BTN3A2, C19orf12, C1QA, C1QTNF1, C2, C2CD2L, C4BPB, CA1, CA11, CA12, CA13, CA14, CA2, CA3, CA4, CA5A, CA6, CA9, CALB1, CALB2, CALCA, CALCOCO1, CANT1, CAPG, CARHSP1, CASP1, CASP10, CASP2, CASP3, CASP8, CBLIF, CBLN4, CC2D1A, CCDC80, CCL11, CCL13, CCL14, CCL15, CCL16, CCL17, CCL18, CCL19, CCL2, CCL20, CCL21, CCL22, CCL23, CCL24, CCL25, CCL26, CCL27, CCL28, CCL3, CCL4, CCL5, CCL7, CCL8, CCN1, CCN2, CCN3, CCN4, CCN5, CCS, CD109, CD14, CD160, CD163, CD164, CD177, CD1C, CD200, CD200R1, CD207, CD209, CD22, CD244, CD27, CD274, CD276, CD28, CD2AP, CD300C, CD300E, CD300LF, CD300LG, CD302, CD33, CD34, CD38, CD4, CD40, CD40LG, CD46, CD48, CD5, CD55, CD58, CD59, CD6, CD63, CD69, CD70, CD74, CD79B, CD83, CD84, CD8A, CD93, CD99, CD99L2, CDC37, CDCP1, CDH1, CDH15, CDH17, CDH2, CDH3, CDH5, CDH6, CDHR1, CDHR2, CDHR5, CDKN1A, CDKN2D, CDNF, CDON, CDSN, CEACAM1, CEACAM21, CEACAM8, CEBPB, CELA3A, CEP20, CEP43, CES1, CES2, CES3, CFC1, CGA, CGREF1, CHGB, CHI3L1, CHIT1, CHL1, CHMP1A, CHRDL1, CHRDL2, CIAPIN1, CKAP4, CLC, CLEC10A, CLEC11A, CLEC14A, CLEC1A, CLEC1B, CLEC4A, CLEC4C, CLEC4D, CLEC4G, CLEC5A, CLEC6A, CLEC7A, CLIP2, CLMP, CLPP, CLPS, CLSTN1, CLSTN2, CLTA, CLUL1, CNDP1, CNPY4, CNST, CNTN1, CNTN2, CNTN3, CNTN4, CNTN5, CNTNAP2, COL18A1, COL1A1, COL4A1, COL6A3, COL9A1, COLEC12, COMP, COMT, CORO1A, COX5B, CPA1, CPA2, CPB1, CPE, CPM, CPPED1, CPVL, CPXM1, CR2, CRACR2A, CRADD, CREG1, CRELD2, CRH, CRHBP, CRIM1, CRIP2, CRIPTO, CRISP2, CRKL, CRLF1, CRNN, CRTAC1, CRTAM, CSF1, CSF2RA, CSF3, CST3, CST5, CST6, CST7, CSTB, CTRB1, CTRC, CTSB, CTSC, CTSD, CTSF, CTSH, CTSL, CTSO, CTSS, CTSV, CTSZ, CX3CL1, CXADR, CXCL1, CXCL10, CXCL11, CXCL12, CXCL13, CXCL16, CXCL17, CXCL3, CXCL5, CXCL6, CXCL8, CXCL9, DAB2, DAG1, DAPP1, DARS1, DBI, DBNL, DCBLD2, DCN, DCTN1, DCTN2, DCTPP1, DCXR, DDAH1, DDC, DDR1, DECR1, DFFA, DIABLO, DKK1, DKK3, DKK4, DKKL1, DLK1, DLL1, DNAJA2, DNAJB1, DNER, DNMBP, DNPH1, DOK2, DPEP1, DPEP2, DPP10, DPP4, DPP6, DPP7, DPT, DPY30, DRAXIN, DSC2, DSG2, DSG3, DSG4, DTX3, EBAG9, ECE1, EDA2R, EDAR, EDIL3, EFEMP1, EFNA1, EFNA4, EGF, EGFL7, EGFR, EGLN1, EIF4B, EIF4EBP1, EIF4G1, ELOA, ENAH, ENG, ENO1, ENO2, ENPP2, ENPP5, ENPP7, ENTPD2, ENTPD5, ENTPD6, EPCAM, EPHA1, EPHA2, EPHB4, EPHB6, EPHX2, EPO, EPS8L2, ERBB2, ERBB3, ERBB4, ERBIN, EREG, ERP44, ESAM, ESM1, EZR, F11R, F2R, F3, F7, F9, FABP1, FABP2, FABP4, FABP5, FABP6, FABP9, FADD, FAM3B, FAM3C, FAP, FAS, FASLG, FBP1, FCAR, FCER2, FCGR2A, FCGR2B, FCGR3B, FCN2, FCRL1, FCRL2, FCRL3, FCRL5, FCRL6, FCRLB, FEN1, FETUB, FGF19, FGF21, FGF23, FGF5, FGFBP1, FGFR2, FGR, FHIT, FIS1, FKBP4, FKBP5, FLI1, FLRT2, FLT1, FLT3, FLT3LG, FLT4, FMNL1, FOLR1, FOLR2, FOLR3, FOXO1, FRZB, FST, FSTL3, FUCA1, FURIN, FUS, FUT8, FXN, FYB1, GAL, GALNT10, GALNT2, GALNT3, GALNT7, GAS6, GBP2, GCNT1, GDF15, GDF2, GDNF, GFAP, GFER, GFRA1, GFRA2, GFRA3, GGH, GGT1, GGT5, GH1, GHRL, GKN1, GLB1, GLO1, GLOD4, GLRX, GMPR, GNE, GNLY, GOLM2, GOPC, GP1BA, GP2, GP6, GPA33, GPC1, GPC5, GPKOW, GPNMB, GPR37, GRAP2, GRN, GRPEL1, GSTA1, GSTA3, GSTP1, GUCA2A, GUSB, GYS1, GZMA, GZMB, GZMH, HAGH, HAO1, HARS1, HAVCR1, HAVCR2, HBEGF, HBQ1, HCLS1, HDGF, HEXIM1, HGF, HGS, HLA-DRA, HLA-E, HMBS, HMOX1, HMOX2, HNMT, HPCAL1, HPGDS, HS3ST3B1, HS6ST1, HSD11B1, HSPA1A, HSPB1, HSPB6, HSPG2, HTRA2, HYAL1, HYOU1, ICA1, ICAM1, ICAM2, ICAM3, ICAM4, ICAM5, ICOSLG, IDS, IDUA, IFNG, IFNGR1, IFNGR2, IFNLR1, IGF1R, IGF2R, IGFBP1, IGFBP2, IGFBP3, IGFBP4, IGFBP6, IGFBP7, IGFBPL1, IGSF3, IGSF8, IKBKG, IL10RA, IL10RB, IL12B, IL12RB1, IL13RA1, IL15, IL15RA, IL16, IL17C, IL17D, IL17RA, IL17RB, IL18, IL18BP, IL18R1, IL18RAP, IL19, IL1B, IL1R1, IL1R2, IL1RAP, IL1RN, IL22RA1, IL2RA, IL32, IL33R, IL34, IL36R, IL4R, IL5RA, IL6, IL6R, IL6ST, IL7, IL7R, ILKAP, IMPA1, ING1, INHBC, INPP1, INPPL1, IPCEF1, IQGAP2, IRAG2, IRAK1, IRAK4, ISLR2, ISM1, ITGA11, ITGA5, ITGA6, ITGAM, ITGAV, ITGB1, ITGB1BP2, ITGB2, ITGB5, ITGB6, ITGB7, ITIH3, ITM2A, JAM2, JCHAIN, KAZALD1, KDR, KEL, KIFBP, KIR2DL3, KIR3DL1, KIRREL2, KIT, KITLG, KLB, KLK1, KLK10, KLK11, KLK13, KLK14, KLK4, KLK6, KLK8, KLRB1, KLRD1, KRT18, KRT19, KRT5, KYAT1, KYNU, L1CAM, LACTB2, LAG3, LAIR1, LAIR2, LAMA4, LAMP2, LAMP3, LAP3, LAT, LAT2, LAYN, LBP, LBR, LCN2, LDLR, LEFTY2, LEP, LEPR, LGALS1, LGALS3, LGALS4, LGALS8, LGALS9, LGMN, LHB, LHPP, LIFR, LILRA2, LILRA5, LILRB1, LILRB2, LILRB4, LILRB5, LPCAT2, LPL, LPO, LRIG1, LRP1, LRP11, LRPAP1, LRRC25, LRRN1, LSP1, LTA, LTA4H, LTBP2, LTBP3, LTBR, LXN, LY6D, LY75, LY9, LY96, LYN, LYPD3, MAD1L1, MAEA, MANF, MANSC1, MAP2K6, MAP4K5, MAPK9, MARCO, MASP1, MATN2, MATN3, MAVS, MAX, MB, MCAM, MCFD2, MDGA1, MDK, MEGF10, MEGF9, MEP1B, MEPE, MERTK, MESD, MET, METAP1D, METAP2, MFAP5, MFGE8, MGLL, MGMT, MIA, MIF, MILR1, MITD1, MLN, MME, MMP1, MMP10, MMP12, MMP3, MMP8, MMP9, MNDA, MOG, MPHOSPH8, MPI, MPIG6B, MPO, MSLN, MSMB, MSR1, MSRA, MSTN, MUC13, MVK, MYOC, MZB1, NAAA, NADK, NAMPT, NBL1, NBN, NCAM1, NCAM2, NCAN, NCF2, NCK2, NCR1, NCS1, NDRG1, NDUFS6, NECTIN2, NECTIN4, NEFL, NELL1, NELL2, NFASC, NFATC1, NFKBIE, NID1, NID2, NME3, NMNAT1, NOMO1, NOS1, NOS3, NOTCH1, NOTCH3, NPDC1, NPM1, NPPC, NPTX1, NPTXR, NPY, NRCAM, NRP1, NRP2, NSFL1C, NT5C3A, NT5E, NTF3, NTRK2, NTRK3, NUB1, NUCB2, NUDC, NUDT5, NXPH1, OBP2B, OGFR, OGN, OLR1, OMD, OMG, OPTC, OSCAR, OSM, OSMR, OXT, P4HB, PADI2, PADI4, PAEP, PAG1, PAM, PAMR1, PARK7, PARP1, PCDH1, PCDH17, PCOLCE, PCSK9, PDCD1, PDCD1LG2, PDCD5, PDCD6, PDGFA, PDGFB, PDGFC, PDGFRA, PDGFRB, PDLIM7, PEAR1, PEBP1, PECAM1, PFKFB2, PGF, PGLYRP1, PHOSPHO1, PI3, PIGR, PIK3AP1, PIK3IP1, PILRA, PILRB, PKLR, PLA2G10, PLA2G15, PLA2G1B, PLA2G2A, PLA2G4A, PLA2G7, PLAT, PLAU, PLAUR, PLIN1, PLIN3, PLPBP, PLTP, PLXDC1, PLXNA4, PLXNB2, PLXNB3, PM20D1, PNLIPRP2, PODXL, PODXL2, POLR2F, PON3, PPCDC, PPIB, PPME1, PPP1R12A, PPP1R2, PPP1R9B, PPP3R1, PPY, PQBP1, PRCP, PRDX1, PRDX3, PRDX5, PRDX6, PRELP, PRKAB1, PRKAR1A, PRKRA, PRL, PROC, PROK1, PRSS2, PRSS27, PRSS8, PRTG, PRTN3, PSG1, PSIP1, PSMD9, PSME1, PSME2, PSMG3, PSPN, PTGDS, PTH1R, PTN, PTPN1, PTPN6, PTPRF, PTPRM, PTPRN2, PTPRS, PTS, PTX3, PVALB, PVR, PXN, QDPR, QPCT, RAB6A, RABGAP1L, RAD23B, RARRES2, RASSF2, RBKS, RBP2, RBP5, REG1A, REG1B, REG3A, REG4, RELT, REN, RET, RETN, RGMA, RGMB, RHOC, RIGI, RILP, RNASE3, RNASET2, RNF41, ROBO1, ROBO2, ROR1, RP2, RRM2, RRM2B, RSPO1, RSPO3, RTBDN, RTN4R, RUVBL1, RWDD1, S100A11, S100A12, S100A4, S100P, SAMD9L, SCAMP3, SCARA5, SCARB2, SCARF1, SCARF2, SCG2, SCG3, SCGB1A1, SCGB3A2, SCGN, SCLY, SCRN1, SDC1, SDC4, SELE, SELP, SELPLG, SEMA3F, SEMA4C, SEMA4D, SEMA7A, SEPTIN9, SERPINA11, SERPINA12, SERPINA9, SERPINB1, SERPINB6, SERPINB8, SERPINB9, SERPINE1, SETMAR, SEZ6L, SEZ6L2, SF3B4, SFRP1, SFTPA2, SFTPD, SH2D1A, SHMT1, SIAE, SIGLEC1, SIGLEC10, SIGLEC5, SIGLEC6, SIGLEC7, SIGLEC9, SIRPA, SIRPB1, SIRT2, SIT1, SKAP1, SKAP2, SLAMF1, SLAMF6, SLAMF7, SLAMF8, SLC16A1, SLC39A14, SLITRK2, SLITRK6, SMAD5, SMOC1, SMOC2, SMPD1, SMPDL3A, SNAP23, SNAP29, SNCG, SNX9, SOD1, SOD2, SORCS2, SORD, SORT1, SOST, SPARC, SPARCL1, SPINK1, SPINK4, SPINK5, SPINK6, SPINT1, SPINT2, SPOCK1, SPON1, SPON2, SPP1, SPRY2, SRC, SRP14, SSC4D, SSC5D, ST3GAL1, ST6GAL1, STAMBP, STAT5B, STC1, STC2, STIP1, STK11, STX4, STX6, STX8, SUGT1, SULT1A1, SULT2A1, SUMF2, SUSD1, SUSD2, TACC3, TACSTD2, TAFA5, TARBP2, TBC1D17, TBC1D23, TBC1D5, TBCB, TBCC, TBL1X, TCL1A, TCN2, TDRKH, TEK, TFF1, TFF2, TFF3, TFPI, TFPI2, TFRC, TGFA, TGFB1, TGFBI, TGFBR2, TGFBR3, TGM2, THBD, THBS2, THBS4, THOP1, THPO, THY1, TIE1, TIMD4, TIMP1, TIMP3, TIMP4, TINAGL1, TJAP1, TLR3, TMPRSS15, TMPRSS5, TMSB10, TNC, TNF, TNFRSF10A, TNFRSF10B, TNFRSF10C, TNFRSF11A, TNFRSF11B, TNFRSF12A, TNFRSF13B, TNFRSF13C, TNFRSF14, TNFRSF19, TNFRSF1A, TNFRSF1B, TNFRSF21, TNFRSF4, TNFRSF6B, TNFRSF8, TNFRSF9, TNFSF10, TNFSF11, TNFSF12, TNFSF13, TNFSF13B, TNFSF14, TNR, TNXB, TPMT, TPP1, TPSAB1, TRAF2, TREM2, TREML2, TRIAP1, TRIM21, TRIM5, TSHB, TXLNA, TXNDC15, TXNDC5, TXNRD1, TYMP, TYRO3, UBAC1, ULBP2, UMOD, USO1, USP8, UXS1, VAMP5, VASN, VAT1, VCAM1, VCAN, VEGFA, VEGFC, VEGFD, VMO1, VNN2, VPS37A, VPS53, VSIG4, VSIR, VSTM1, VTA1, VWA1, VWC2, VWF, WARS1, WFDC12, WFDC2, WFIKKN1, WFIKKN2, WIF1, WNT9A, WWP2, XCL1, XG, XPNPEP2, YES1, ZBTB16, ZBTB17
Column: jci-134-170848-s191.xlsx-Fig_1B-protein; jci-134-170848-s191.xlsx-Fig_1C-protein; jci-134-170848-s191.xlsx-Fig_1D-protein; jci-134-170848-s191.xlsx-Fig_1E-protein; jci-134-170848-s191.xlsx-Fig_1F-protein

Genes (171): AHNAK, AP2S1, AREG, ARF1, ARID4B, ARL6IP4, ASGR1, ATM, ATP5F1E, ATP5IF1, ATP5ME, ATP5MG, ATP5MK, ATP6V1G1, ATRX, B2M, BTG1, C11orf58, C12orf57, CCL5, CCT8, CD46, CD69, CD8B, CD93, CIB1, CIRBP, CKLF, COPE, COX17, COX6C, COX7A2L, COX7B, COX7C, CTNNB1, CTSC, CTSD, CX3CR1, CXCR4, CYBA, CYTIP, DDIT4, DENND2D, DHX36, DNAJB1, DPP7, DUSP1, DUSP2, DUSP6, EEF1D, EEF1G, EGR1, EIF1, EIF4A1, ELOB, EVI2B, FCGRT, FGL2, FKBP11, FKBP1A, FOS, FOSB, FOXP1, FTH1, FTL, GABARAPL2, GAPDH, GIMAP7, GLRX, GYPC, H3-3B, HCST, HINT1, HNRNPA3, ID3, IER2, IFI30, IL13RA1, JAK1, JUN, JUNB, JUND, KLF6, KLRG1, KPNB1, LAPTM5, LCK, LDHB, LENG8, LEPROTL1, LYZ, MRFAP1L1, MRPL34, MTERF4, NACA, NAMPT, NDUFA1, NDUFA12, NDUFA3, NDUFB3, NDUFC1, NDUFC2, NFKBIA, NOP10, ORAI1, OST4, PABPC1, PARK7, PDK4, PER1, PIM3, PKM, PKN2, PNN, POLR2L, PPP1R18, PRDX5, PRKAR1A, PSIP1, PSMA7, PSMB9, PSMD9, PTGES3, PUF60, RABAC1, RBMX, RBX1, RCAN3, RGCC, RGS2, RHOF, RPLP2, RPSA, RSL24D1, S100A4, SARAF, SASH3, SAT1, SCP2, SELENOH, SELENOW, SERF2, SF1, SF3B2, SNRNP70, SPN, SRRM2, SRSF5, SSR2, TERF2IP, TGOLN2, TLN1, TMA7, TMBIM6, TMEM219, TMEM258, TNFAIP8, TNFRSF1A, TOMM7, TPT1, TSC22D3, TUFM, TXNIP, UBC, UBXN4, UQCR11, VAMP8, VMP1, ZBTB16, ZFP36L2, ZNF217
Column: jci-134-170848-s191.xlsx-Fig_2c_top-gene

Genes (18): ASGR1, CD46, CD93, DUSP1, EGR1, FGL2, FOSB, GIMAP7, IER2, IL13RA1, JUN, JUNB, LENG8, NAMPT, NFKBIA, PDK4, PER1, ZNF217
Column: jci-134-170848-s191.xlsx-Fig_3c-features_plot

Genes (18): ATP5F1E, ATP5ME, ATP5MG, ATP5MK, ATP6V1G1, COX17, CTSD, DPP7, DUSP2, FTH1, GIMAP7, NDUFA3, PPP1R18, PSMD9, PTGES3, SF1, TMA7, TMEM219
Column: jci-134-170848-s191.xlsx-Fig_4c-features_plot

Genes (24): CCR7, CD14, CD3D, CD3E, CD3G, CD79A, CD8A, CD8B, FCER1A, FCGR3A, GNLY, GZMB, GZMK, IL7R, IRF7, IRF8, KLRB1, LYZ, MAL, NCOR2, NKG7, PPBP, STMN1, TCF7
Column: jci-134-170848-s191.xlsx-Fig_S2c-features_plot

Genes (5): C2, C3, C4A, C5, C6
Column: jci-134-170848-s191.xlsx-Fig_S4b-cl

Paper: PMC10977989
